Paper: PMC6691930
Gene lists read by software from the paper's tables and supplementary files (Rummagene). Names were converted to human gene symbols, whatever the organism studied; row order is not kept.

Column: annrheumdis-2018-214379supp008.xlsx-Supplementary_table_8-TABLE_S8
Genes (24): PIK3AP1 MX1 APOBEC3A NT5C3A TYMP RBCK1 MCEMP1 GBP1 NTNG2 PSAP LILRA5 TIMM10 LY6E GBP3 IRF7 FGFR1OP2 EPSTI1 BCL6 MX2 KIAA0319L AGTRAP PSMB9 PGS1 PRKCH

Column: annrheumdis-2018-214379supp008.xlsx-Supplementary_table_8-Unnamed_1
Genes (25): EPSTI1 PRKCH LILRA5 BCL6 APOBEC3A GBP1 TYMP PSMB9 FGFR1OP2 PGS1 MX1 AGTRAP PSAP MX2 GBP3 SCO2 PIK3AP1 NT5C3A IRF7 TIMM10 NTNG2 KIAA0319L MCEMP1 LY6E RBCK1

Column: annrheumdis-2018-214379supp011.xlsx-Supplementary_table_10-TABLE_S11
Genes (112): TCN1 HES4 S100A9 CEACAM6 STAB2 CRISP3 HTRA3 PLPPR3 ZDHHC19 MYL6 CITED4 CLTCL1 DEFA4 OLR1 INHBA DNAH10 STOM RPS4Y1 MS4A3 RNASE3 UTY CPED1 COL26A1 STOX2 IQGAP3 MPO ATP8B4 ORM2 STBD1 MCEMP1 SEZ6L PCOLCE2 ELANE DZIP1L S100A8 PLD4 PRRT4 BEX1 CHIT1 CAMP SPATC1 CYYR1 LCN2 PTX3 CD177 S100A12 NXF3 H2AC11 DYNLT5 FBN1 CDK1 CLEC5A HP TACSTD2 COL17A1 KDM5D SLC2A5 ATP2C2 ORM1 MSRB3 CEACAM8 TIAM1 RNASE2 INAVA LTF ARG1 BCL2L15 UGCG PIWIL4 ZFY MMP8 HYAL3 EIF1AY CHST1 FAM47E WFDC1 AZU1 ERG USP9Y CRISP2 SCD RAB13 SERPINB10 KCNK5 CLDN18 PGLYRP1 RETN FSTL3 CEBPE TMEM52B GPR84 BPI ITGA9 SLPI SHROOM4 PRTN3 DDX3Y ABCA13 TTK SORCS2 OLFM4 CTSG FZD9 HTRA4 TFF3 DEFA3 AFF2 ANXA3 TARM1 S100P HEBP2 SLC28A3

Column: annrheumdis-2018-214379supp011.xlsx-Supplementary_table_10-Unnamed_1
Genes (114): FBN1 RPS4Y1 SRCIN1 DOC2B TACSTD2 HYAL3 DEFA3 CLEC5A RNASE3 TFF3 CDK1 INAVA S100A12 ATP2C2 HP CAMP SHROOM4 S100A8 CHST1 RNASE2 FSTL3 ZDHHC19 GPR84 SPATC1 CRISP3 WFDC1 ZFY H2AC11 TIAM1 PGLYRP1 PRTN3 PRRT4 ERG CTSG CRISP2 RETN CYYR1 CEACAM6 LCN2 S100A9 KCNK5 SERPINB10 PCOLCE2 IQGAP3 KDM5D MCEMP1 OLFM4 PTX3 ABCA13 SLPI ORM1 MYL6 CEBPE TTK FZD9 FAM47E ARG1 ELANE CLDN18 ATP8B4 DYNLT5 RAB13 CITED4 BCL2L15 CPED1 TCN1 OLR1 AFF2 CD177 SLC2A5 PIWIL4 CEACAM8 COL26A1 COL17A1 CHIT1 SCD BPI HTRA3 AZU1 NXF3 BEX1 ORM2 MSRB3 TMEM52B INHBA S100P PLPPR3 STOX2 ANXA3 MMP8 UGCG DZIP1L STAB2 USP9Y LTF CLTCL1 STOM HTRA4 ITGA9 MPO MS4A3 HEBP2 PLD4 TARM1 HES4 STBD1 EIF1AY DNAH10 UTY SORCS2 DEFA4 SEZ6L SLC28A3 DDX3Y

Column: annrheumdis-2018-214379supp006.xlsx-Supplementary_table_6-TABLE_S6
Genes (250): RPS27L RPL34 NPHP1 PBK RPL39 DLGAP5 CROCC2 DPH5 MITD1 GATA2 RRM2 RAPGEF1 RTL6 STAP1 CENPE PALM2AKAP2 CDKN3 GNL3 DYRK4 HDC BUB1 CCT2 ALKBH2 OCIAD2 MACC1 LRRIQ3 PPA2 SHISA4 PTGER4 OR52N4 NUF2 IMMP1L EEF1AKMT1 PALLD TP73 LRRC26 VAMP1 AK6 HSPE1 NIT2 CHD5 KCTD14 HRH4 CSF1R COQ5 VMO1 SEZ6L FZD1 TRNAU1AP MRPS33 TATDN1 CKS1B ROMO1 MYBL2 SDC2 UQCRQ GNAZ TMPPE CENPU UBE2T ZDHHC7 RTN1 STMN1 CCDC106 APOO RMI2 HESX1 SNRPG SNRPD2 PTGDR2 MAP7 BTNL9 AKAP12 ENPP3 ZNF703 NCAPG ADCY9 RPS3A OR52K1 NDUFB1 FMC1 KCTD5 TAF4 LYNX1 COX7C PNOC COX6C COXFA4 CCNB1IP1 GPR137B CDC7 TIMM10 THNSL1 SEM1 TNFRSF8 ATP5MK RNASE2 RARS2 NMB FAM111B SOX4 ZFP36L2 NOTCH4 UTY GTF3A WASHC3 NR4A1 LCN10 GMNN SKA3 PAWR EEF1B2 BOLA3 GPR20 RPS7 WBP1L ABHD2 MRPL13 RPL27 SGK1 BCL2L15 CPA3 HAUS1 MT1F CD52 HP HINT1 MRAS PID1 FAU MZB1 CA6 SH2B3 COMMD6 PLAC8 FOXM1 SLC45A3 LRRC75A RPL11 MRPL39 YPEL2 ZNF362 CWC15 S100A8 KSR1 EAF2 GPR18 KIF11 BARD1 TRERF1 IFI27 COX7A2 RPL35 RBIS MRPL17 CCDC138 SRGAP3 CDKN1C DNAH11 TSPAN6 RPL31 NEURL1 CAPN3 TRNP1 RPL27A DYNC2I2 NAA38 KLF13 CCR3 MRPS22 CD177 RAD51AP1 CDCA7L MRPL24 TMEM156 GLRX3 ASNS RPS29 RPS15A PTX4 SIGLEC10 TMEM258 EPN2 KIF18A NOMO3 TMEM256 PDCD5 BEX4 POLR2K HAX1 STAB2 ATF4 SUFU CASS4 CKS2 CYP2J2 ZDHHC19 TOMM7 CKB HIKESHI PCLAF CFAP68 TNFRSF13B DMAC1 IL23A SERPINB10 HMMR RIC3 ABAT CCDC167 METTL18 CTDSP2 SNRPD1 TTYH2 RPL26 RPSA NTRK1 RBM11 CLEC2B HEY1 CEP55 NUCB2 SMIM20 E2F5 SNX18 CDC45 HMGN1 PLXND1 MTFR2 MAD2L1 ST7L MCTS1 GPR84 UAP1 PPIL3 RPS21 RPL22L1 SPATC1 EFNB1 ZWINT KLF4 NUP37 GINS2 ADSS1 CDK1 LYPD2 ASF1B TP53INP2 RPL21 CACNA1F

Column: annrheumdis-2018-214379supp006.xlsx-Supplementary_table_6-Unnamed_1
Genes (250): SNRPG BCL2L15 TMPPE HAX1 CDKN1C MYBL2 RPL34 CCNB1IP1 SIGLEC10 ENPP3 RMI2 ABAT MRPL24 VAMP1 MRPS33 HAUS1 TP53INP2 TAF9 DYNC2I2 MACC1 HRH4 SNX18 TRERF1 MT1F NDUFB1 CASS4 GNL3 LYPD2 PDCD5 CDCA7L SRGAP3 PAWR CWC15 CKS1B GPR20 ROMO1 GPR84 PTGER4 SNRPD2 RARS2 ATP5MK COX6C POLR2K GPR18 MITD1 BEX4 NPHP1 SH2B3 CKS2 PNOC KLF13 GATA2 GPR137B SHISA4 ZNF362 IMMP1L CDK1 CKB HP PTGDR2 DNAH11 STAB2 CCDC167 DMAC1 CD52 CPA3 COX7A2 NR4A1 TIMM10 S100A8 OR52N4 PLXND1 LRRC75A STMN1 HEY1 TNFRSF8 PPIL3 BARD1 DPH5 NMB SKA3 NEURL1 ASNS RPS27L CYP2J2 NTRK1 SERPINB10 UBE2T RPS7 CENPE CTDSP2 SDC2 TAF4 PLAC8 UAP1 MRPS22 RRM2 CLEC2B BUB1 MRPL17 KIF11 HMGN1 CSF1R TOMM7 KLF4 RPS29 RPS3A ADCY9 ATF4 TMEM258 ADSS1 NOTCH4 MAD2L1 CA6 IFI27 MTFR2 CEP55 PTX4 HSPE1 UQCRQ HESX1 GNAZ ALKBH2 TATDN1 KSR1 RTN1 RBIS SLC45A3 RPL22L1 WASHC3 HINT1 CD177 SPATC1 KCTD5 HDC MAP7 E2F5 MCTS1 OCIAD2 TRNAU1AP SGK1 GTF2H5 LYNX1 COXFA4 BOLA3 DLGAP5 TSPAN6 NIT2 SEZ6L COQ5 TTYH2 CCR3 RPL27 GMNN SOX4 MRPL13 METTL18 CENPU RPL35 PALLD CCT2 RPS21 EPN2 GINS2 RPL31 MRAS NUF2 ZDHHC7 RPS15A RPSA2 RTL6 LRRIQ3 SNRPD1 BTNL9 NAA38 HMMR FZD1 DYRK4 TRNP1 TP73 CACNA1F STAP1 LCN6 KCTD14 GLRX3 RPL39 PID1 ZFP36L2 MZB1 YPEL2 SMIM20 PPA2 CCDC138 TMEM256 RNASE2 RBM11 IL23A EAF2 CHD5 AKAP12 SUFU PALM2AKAP2 PBK THNSL1 EEF1AKMT1 ASF1B CCDC106 OR52K1 RPSA ST7L CDKN3 FOXM1 LRRC26 TMEM156 GTF3A CAPN3 NOMO3 KIF18A HIKESHI PCLAF RPL11 EFNB1 NUP37 TNFRSF13B FAM111B CFAP68 ABHD2 RPL21 RAD51AP1 UTY RIC3 ZDHHC19 CDC7 CDC45 RPL26 COMMD6 ZWINT LCN10 RPL27A WBP1L VMO1 NCAPG FAU EEF1B2 RAPGEF1 NUCB2 COX7C MRPL39 APOO ZNF703

Column: annrheumdis-2018-214379supp003.xlsx-Supplementary_table_3-TABLE_S3
Genes (1236): BMS1 IFI44L CETP VPS11 EIF4EBP2 LHFPL2 TIMM10B ZFP14 ABCF3 CHRNB2 GOT2 TMEM132E PHF11 TPRG1 GID8 SLC2A5 SNRNP200 PEDS1-UBE2V1 MUC1 PSMD1 TMEM252 NFKB1 ITGB4 DAPP1 ALDH18A1 IRF9 SPTAN1 PABIR3 IL1RN ZNF407 DPYSL2 MAP2K6 ATXN7 BATF2 ARHGAP21 DEPDC1 TP53INP2 RUNDC3A ANXA7 EZR SFRP2 KLC3 PTPRS DDX24 HOMER2 C11orf71 H2AC7 RFC1 CHD8 RIGI FAM131B FAM3D RUVBL1 WDR33 OLFM4 C5orf58 ST6GAL1 FAM8A1 MPZL1 CALHM6 TOR1B COL5A1 SOCS3 ANOS1 RAP2C TMEM131L CD48 PCYOX1 TMX1 DNAJB1 PPM1K ARL11 CSNK2A1 CISH ZNF107 REC8 IFIT3 SF3B2 CASP4 CDK17 C9orf72 ARHGEF9 OLAH MGAT5 UBA1 ERG AGRP EEFSEC TNFRSF21 TP53I3 STAT2 THRAP3 CAMK1D RORC COL6A2 BAZ1A PGS1 AMPH NLRC5 PRPF4 YARS1 EXD2 TMEM45A NR3C2 CLEC5A COL17A1 ATRN FKBP10 DENND1B ZMAT1 ORMDL3 SUMO4 AHNAK MTRF1L RNASE3 RHOT1 TIMM10 TMEM123 ZNF496 TARM1 PTAFR FN1 IFT122 ABCF1 RPA1 WDR82 APOL2 KIN SMCO4 JAK1 CMPK2 DRC8 CTCF APLP2 ZNRF2 AP2M1 SARS1 ELP1 UCP2 SELENOT VPS35L ZNF594 LRFN4 PRKCQ PABPC1 ALDOC SNX9 UGCG TYMP BCL11B TMEM131 CSDE1 PSMB9 ST6GALNAC3 NUF2 PAK1 PPIP5K1 ELMO1 CD74 LPXN PCLAF RBCK1 EXOC4 KLHDC7B SSRP1 WSB1 GLRX2 HMGB2 OMG TMEM268 ANKRD36C IMPA1 PDIA3 TMEM200B ANKRD33B CRYGS S100A6 PIK3R1 DLST KNL1 UNC5A AP1G1 RAVER2 EIF5B SP100 HTR3A SAT1 GEMIN4 REPS1 APBB1 CD164 TSHZ2 TRIM5 ATP2C2 PCDH1 TMEM52B NUP98 GBP4 VPS9D1 PRRT4 TMEM38A FAF1 ISG15 SMARCC1 KLHDC8B RNF214 NALF2 POLR3C CD40LG ANKRD36 ATIC PEBP1 CHAMP1 NPDC1 CHIT1 GLG1 LARS2 SMTNL1 HNRNPLL ACSL4 HELZ2 PTBP1 ANXA3 CCDC80 CDO1 TSSK4 CNIH4 ENO1 EIF3B DKC1 SERPING1 LIPA NRN1 SEC23B CPLX2 FKBP8 HPCAL4 SEC61G PIM1 MAPK14 SLC27A2 B3GNT5 TBK1 FMC1 ZNF317 NOLC1 SLC37A3 TMEM248 CYP2J2 PTGFR CALR RAD51AP1 P3H2 BABAM2 RIPOR3 DHX57 PPP2R1A ESYT2 CASP8AP2 TNFSF15 ZNF787 VIRMA ZNF684 FBXO21 THBS1 CEP135 CDC6 HBS1L MIIP UBQLN1 H2AC13 NCALD PHEX HBD ZNF680 NIBAN1 PYURF CYREN LSM6 DCAF1 GSDMB PRF1 KLF5 BTN2A2 ANKHD1 DAB2 TMEM217 KHDRBS1 FZD8 CLEC6A WNK2 TNFAIP6 FOXP1 KIAA1958 KL FIP1L1 ZBED8 KCTD14 RBM14 ADIPOR2 POMP TRIM28 DYNLT5 SAP130 ELAC2 TMEM214 AZU1 RHAG NAGA RRM2 AP5B1 ACY1 NBAS TFIP11 CCDC71L GK HK1 NT5DC4 GRAMD1B FCGR1A PCOLCE2 COLQ ARCN1 ANKRD27 PSMC4 NUP188 ACOD1 HSPA6 RPRD1B HNRNPU CD247 ABHD13 CEACAM1 NXF3 MYRIP CHMP5 ENTPD1 PLD4 ZBTB46 NRBP1 KIF16B XAF1 CAMP EIF4G2 PTDSS1 SART3 PIP4K2A ABHD6 ZNF574 ABCF2 HDAC1 BRAP NONO CPPED1 ELANE FANCL HEBP2 CAPZB RILP ODF2 TFEC PARP10 RASGRF2 TENT5A LRIG1 ZNF780B PSAP FANCA PSMD2 DEPTOR MCTP1 CCDC146 FAT4 VCL ACO2 CPEB2 SEC61A1 SPOCK2 TCTN1 PCYT1A SEC31A WDR49 PHIP ADCY4 COG1 FHDC1 TMEM109 CASP5 CPQ EXOC3L1 PARP9 AAR2 TRIM56 XPO5 AHSP CDKN2C OLR1 ALDH6A1 CXCR3 ISG20 RNF213 CACNA1A ZBED11 CTSG CALM1 CD5 BORCS7 ZBP1 CAP1 IDI1 LRRCC1 C19orf38 STK38 GRK3 SP110 HSD17B4 MIEF1 TXNRD3 SESN1 RBM4B PPP2R5D IFIH1 DPP4 ZDHHC24 NAT10 CAPRIN1 ARHGAP31 PDIA4 CAT SEPTIN4 CD4 NABP1 GPR160 TBL1X TMEM44 GSDMC SMAP1 STIP1 NELL2 ARK2N IFIT5 FHL1 C14orf132 CSF1R EIF2B5 SPECC1L ERCC5 RELCH EPRS1 FBXO39 KPNA1 ZBED6 TOMM34 NUP93 KRT7 TNFSF13B GEMIN5 CXCL10 JPT2 H2BC18 WWTR1 CYFIP2 MSRB3 CIMAP1B N4BP2L2 NUP205 GYG1 INPP5K KRT5 SPOPL LAP3 IL31RA SMARCA2 GBP6 USP18 CCR1 NASP PHTF1 RAB19 FFAR2 JAG2 PRPF8 ANAPC1 SLC1A3 TEX261 SH3BP4 ARID4B CYTH3 CD207 PLSCR1 DCAF10 TDRD7 SFN LIF PGBD4 GBP1 IL15 PRPF38B RTN1 SLC2A4 NUP210L TASL ANKRD22 TALDO1 PNPT1 TRIM52 OASL HYOU1 XCR1 NTNG2 MCM3 DOCK2 HGSNAT EFCAB14 AMOT IFI16 ABLIM1 LTK KLHDC8A CD1C SGO2 PIK3CB PGAP1 BCAS3 CYP2S1 OAS2 EPSTI1 FGFR1OP2 IFI44 C1orf226 GALNT4 ARL6IP6 NAV1 XRCC6 TCN1 SHLD3 PAQR8 FTO TVP23B SIGLEC10 MOV10 YWHAB RAB5IF BAIAP3 MID2 ABHD2 NOD2 SLPI CLTC PNN ALMS1 HMMR UNC119B PARG LARS1 PNMA3 METTL16 SLC4A10 CD160 SERPINB10 PALD1 GYPA PPP2R2B GANAB MTHFD2 IFIT2 TTC3 WDR1 CMTM1 LCP1 CUX2 HACD4 TUBA1A PARP12 UBE2V1 UXS1 OSM MYO1D IARS2 STAT1 TMX3 HERC6 INTS14 INTS4 SLC25A37 SYK GORASP2 PFKFB2 ACTB CMTR1 IFFO2 FNTA IKZF1 ECI2 ASPRV1 NEO1 ZSCAN30 PFKFB3 MS4A3 SUPT16H CCDC18 KAT7 IST1 NFS1 AKR7A2 CD96 MMS19 MX1 BLTP2 SLC4A3 CBX1 DTX3L PID1 IFITM3 STX11 CD177 LIN7A MTA2 FYN RMI2 SAMD9L SRP68 SURF4 AARS1 LCN2 SCRN1 VPS33A ZNF608 STARD3NL SLC44A2 CD58 KDM4C EXOC2 PI4K2B SCML1 CREG1 PDK2 DDX60 ATG4D SERPINB1 SIGLEC1 PARP1 CTNND1 GATM SUPT6H COPG2 DDX19B ARG1 POGK HSPA1A ESCO2 IFI27 XRN2 B4GAT1 RUFY4 GNB4 MYH10 GINS2 CD109 NAIP MYH9 E2F1 CCL2 GUK1 TNFRSF8 RPN2 YPEL4 KLHL25 CHTF8 RAB13 TAP1 MAFG JAK3 EPHA4 AFF1 TREML2 TP53 MPZ LMO2 RRP12 RGS18 H1-6 GBP3 DCAF7 DLGAP5 FUT4 RHBDF2 OAS1 SLC2A13 COPA RBM14-RBM4 APOL1 LILRA5 ZNF329 IPO5 GARS1 GLDN GPD1L RNASE2 SPATC1 AHCYL1 MT3 ZNF443 RAD23B XRN1 HSD17B1 GSTO1 RNASE1 DHCR7 ITGA1 MXD3 C4BPB EEPD1 INAVA SLC49A3 PWP2 LMBRD2 TMEM170B GTF3C2 SERINC2 SAMD4A SLFN12L MYO1E SKA3 TOMM40L POLDIP3 NXPH4 SMARCD3 FOSB NOP56 MDK IQGAP3 BATF LBH PRICKLE2 BACE1 MAGED1 LIPM GPR174 PUS7L DEFA4 THAP2 BRCA2 CC2D2B BRI3BP CDHR1 GCH1 MSN SHC2 METTL25B ARHGEF37 CKAP2L OGFOD1 IQGAP1 ABHD14B MAB21L3 COL1A1 RSAD2 DEFA3 SCARF1 CCT7 SAP30L MMP8 ABCA1 EFL1 TMEM178B MATCAP1 SPATS2L FBXO42 NR1D1 AP2B1 CXCL11 INHBA ZNF230 NFATC3 TGM2 DDB1 TMEM150B FAM241A ODR4 PLCD1 CXCL9 TRIM14 XRCC2 CDKN2D RTP4 ARHGAP25 SH3KBP1 CTRL PABPC4 STARD4 DNASE1 RETN NEXN CSRNP1 DOCK7 TRMT11 TROAP EPB41 SIRPB1 CDCA3 SUCNR1 ZNF416 RPN1 POLR1B CCDC126 BRI3 LILRA4 IDH3B TTC39A TXLNA TCTN2 RFTN1 PTPN2 RAB33B ADAMTS2 UPP1 C2orf42 BCL2L14 TGFBR1 CNTNAP2 CTR9 VDAC1 WASHC5 SMIM24 IL10 ITPRID2 TAP2 MICU1 RBFOX2 ZNF621 EIF2AK2 WDFY1 GLB1 PSME2 NMI HP HDLBP SPINT1 DUSP16 PITPNC1 AGRN DNAH17 C4BPA GPR84 PIK3AP1 FAM20A HEPACAM2 LRBA ANLN IRF7 HNRNPD POLG2 HGF GIMAP8 TMEM140 ADHFE1 NCAPG KCNK5 PGLYRP1 MOB3C ACOT9 FCAR RP1L1 DYRK3 SDHA DDX60L ZNF273 IGF2BP3 CCAR2 HSPA4L HADHA NPTXR SDC1 PRSS35 RNF217 NCR3 SHISA5 FAM168B RALBP1 AHCYL2 CAMK2N1 DHX58 MPO ARHGAP10 TUBB SRPRA TRIM25 TLN1 LYSMD2 TGFBI ADAM12 CXCR6 SMIM14 CD101 SND1 DDHD1 YTHDF2 EPM2A KIF18B CEP152 H3C4 OTOF PSTPIP2 DHX9 BSND CNOT1 PPM1G HTRA3 SIN3A GNB1 WNK1 IL27 CHD4 EFNA5 TRIM22 TRIM69 PDCD1LG2 SYNE3 CKAP5 TMEM165 LPAR3 SERPINE2 EIF3L FAM120B NUCLEOLIN VCP ACLY BCL2L15 HK3 TNFSF10 TMBIM6 DRAM1 LTAP1 H4C8 IMPDH2 CD2AP ZNF81 GPR157 HNRNPM KLHL22 MT2A PDGFD CLEC4D KPNA6 KPTN PNMA2 CDC25B DRAP1 ARHGEF6 SLC26A8 PPP4R2 HSPA5 METAP1 EXOSC10 MX2 SMARCAL1 EPB41L2 SGK1 GADD45B GFPT2 ATP5F1B RGS13 BICRAL TIFAB EIF4A3 MAP1A PIWIL4 DYM TACSTD2 ADGRE3 IFIT1 KDM5B POLR3B GTSE1 NT5C3A SF3B3 OGDH EIF1AY ESYT1 AZI2 POC1B-GALNT4 SLC71A2 VAMP5 IPO9 EFTUD2 ENPP4 PRTN3 MRPL14 PTPRN2 SAMD9 G0S2 AP1M1 TTLL1 PTPN22 PML ITGA7 AGTRAP NUP160 NCKAP1L HTATIP2 PDE4DIP TCAIM ABHD16B MUL1 BST2 IMMT HSP90AB1 FAM228B LTF PREP TICRR VRK2 ANTXR2 RAB24 AURKB BIRC2 TMC5 ALDH1B1 FRMD3 CAMSAP1 INTS9 ABCA13 PRKCH BPI SLC9A9 DCTN1 ZCCHC2 FBXO6 KLF1 PSME3 POP1 HSPA9 TIGD1 ALDH9A1 TMT1B DEPDC1B LCORL TRIM32 MARCKSL1 TRIM38 NUP133 APOBEC3A IGFBP7 RPRD2 PBXIP1 AIM2 HNRNPUL2 IFI35 FCGR3A AFF3 YWHAG HHEX GLUL UBE2L6 FEZ1 HM13 ETNK2 GBP5 DHX8 SLC16A7 DYNC1H1 TIMM22 ETV7 SRGN ABHD3 TOR1A ENTPD5 ATP1A1 DCANP1 KCNJ2 URGCP CDK1 NCAPD2 SCART1 ATF3 CLEC10A APP CD274 TDRD1 UBQLNL NID1 ANKRD49 FAF2 RICTOR PRKACA DNASE1L3 SOCS1 DIAPH1 PKMYT1 CITED4 BMAL2 NOB1 SF3A1 FGL2 RUMY1 GPR27 TRIM6 CYRIA ZBTB9 CHGA PMAIP1 NCOA5 UNC93B1 USP15 CEACAM8 WWOX CROCC2 ITGA9 ABHD18 USP7 BAIAP2L1 PTP4A1 APOL6 UBE2S CS IFI6 CACNA1E TUBB4B GOLGA1 SGCD PRPF19 PITRM1 LY6E ETS1 LMNB1 TERF2 SIGLEC7 MED14 CCNA1 TEN1 HBM SDC2 MAPKAPK5 CPEB3 ANKHD1-EIF4EBP3 CRIP2 SGPL1 CRISP3 LAMP3 GADD45A GALNT3 NOMO1 NOTCH3 TTC33 PDCD11 LGALS3BP APOL4 LAS1L TFCP2 VMO1 ATP8B4 CEACAM6 ELL2 ENC1 CEP97 RNF4 HESX1 OAS3 EXOC6 TMCC2 UBR7 CDKN1C KIAA0319L ZNF804A ALKBH5 SAMD8 RIF1 STT3A DOCK4 HES4 IFITM1 S100A9 WBP11 SLC39A1 EXOSC3 MORC4 CKB MAP7 CD69 WASHC4 G3BP1 HERC5 CA1 GLRX KDM1A C1GALT1 LYPD2 CAPN12 EIF2B4 BLVRA NEIL3 AMPD2 ZBTB37 CRISP2 VEGFA ASCL2 NDRG3 PRSS22 TGFBRAP1 CHRAC1 PCSK9 BCL6 RRP1B TIFA VPS35 CBLB USP5 HMCES ZFP64 JAK2 CCDC194 RMC1 RNF20 SMARCD1 PGAM2 BBS9 MAP3K4 RBM4 MCEMP1 TUBGCP3 PRPF6 NIPSNAP3A BEX1 ELOA SLFN12 IGFBP3 NMT1 NDRG2 E2F2 ENO2 TMEM106B PARP14 ANXA6 PLSCR4 KIF14

Column: annrheumdis-2018-214379supp003.xlsx-Supplementary_table_3-Unnamed_1
Genes (1260): MPZ RBM14-RBM4 DUSP16 EIF3L ACO2 EXOSC10 WDR33 ADAM12 RAB24 HTR3A PRSS22 ANKHD1-EIF4EBP3 SNX9 SAMD9 MT-ND4 BMS1 CXCR6 TMC5 F8A3 WASHC5 GANAB FGL2 MGAT5 PARP12 BBS1 GUK1 MT-ND1 TP53INP2 COL5A1 TIGD1 TIMM10B MYO1D CETP ATIC MCTP1 IFI35 ARHGAP21 CRISP2 DNASE1 CRISP3 DYNLT5 NBAS ENO1 BSND NCALD IQGAP3 RICTOR FBXO6 LTAP1 BLVRA OAS1 PSMC4 PSAP MAPK14 AP1M1 CSRNP1 DTX3L HSPA5 DCANP1 ARHGAP31 KNL1 CS RIGI JAK2 JAG2 EPM2A FKBP10 DRAM1 SUPT6H KAT7 TRIM5 TMEM109 ITPRID2 SLC44A2 TRMT11 IFI16 THBS1 INPP5K IPO5 HHEX MCEMP1 DDX60L TGM2 ZSCAN30 MT-ND6 NEIL3 AHSP POLG2 EIF5B PGBD4 NEXN SSRP1 APBB1 APP SEC61G C19orf38 STX11 SF3B3 PTAFR SYK NIBAN1 OAS2 GLDN SAMD4A KIF14 ENC1 HNRNPD WWOX TASL INAVA RNF214 HSPA9 CFAP206 ENTPD5 CEACAM6 YWHAG AGRP GADD45B KPNA1 TFIP11 C4BPA MT-CYB ANAPC1 GBP4 ZBED6 RRP12 AZU1 TMEM45A DDB1 H2BC18 POLR1B BRAP ANKRD49 ELP1 ALKBH5 TRIM38 FBXO42 EEPD1 CHRAC1 APOL6 KRT5 LAP3 NAGA MOV10 TNFAIP6 FAM20A CYFIP2 CD5 SLC2A13 FAM8A1 HBD PSME3 FAF1 PCOLCE2 ZNF804A DYNC1H1 POLR3C NOTCH3 CACNA1E TEX261 SGO2 MMP8 BMAL2 RELCH DDX24 RAB33B NXPH4 RSAD2 PPIP5K1 PCYOX1 TMEM217 USP5 SESN1 MCM3 PIM1 NFS1 FIP1L1 FAM228B PTPN22 XAF1 APOL2 URGCP MICU1 SDHA GTF3C2 CPPED1 DNASE1L3 ABCA13 IFIT1 SFN ZNF273 AP2M1 CBX1 EXOC2 HELZ2 NEO1 ALDH9A1 APOBEC3A ABCF1 MMS19 OAS3 RMC1 GBP1 SURF4 BICRAL AATF PMAIP1 BIRC2 AGTRAP PUS7L SMARCAL1 NASP NABP1 CRIP2 MTRF1L RPN2 NCKAP1L FCGR3A PABPC1 ABCF2 ZBED8 ABCF3 PGLYRP1 PSTPIP2 FGFR1OP2 CD160 GPD1L ANKRD36 GEMIN5 SAMD9L PSMD2 TICRR BACE1 CPEB2 ELAC2 PRPF4 HNRNPM PEBP1 GFPT2 HYOU1 VDAC1 FN1 NCOR2 LIX1L FAM120B GSDMB NUP93 RAD51AP1 ZBTB9 IL15 ZDHHC24 PRF1 STARD4 WDR1 RPRD1B CBLB RNASE3 HGF ZNF416 SRCIN1 AHCYL1 DHCR7 LRBA LIN7A SLPI RUVBL1 HK1 CDK1 MT3 SLC4A10 PFKFB2 TIMM10 CHAMP1 ATP8B4 ARL6IP6 OGDH SP110 GORASP2 PPM1G MARCKSL1 FCGR1A WBP11 ARHGEF37 AIM2 TTLL1 SLC4A3 TVP23B CUX2 GLUL TACSTD2 RTN1 KRT86 H4C4 CA1 ANXA6 TMEM132E MX2 SRGN MS4A3 FTO MAP1A HNRNPUL2 BRI3 TEN1 TPRG1 TMBIM6 NFKB1 PALD1 RNASE2 CD4 EXOSC3 SAT1 CCAR2 KIAA0319L PIK3CB SMIM24 SDC2 FCAR CHMP5 RAB19 FBXO39 ABHD13 ACACA TAP2 PARP14 STIP1 ZNRF2 DPYSL2 IFT122 APOL4 RBM14 GRK3 IFI6 KLF1 TUBA1A CXCL11 ADIPOR2 RGS13 AMOT ETV7 KHDRBS1 STT3A ABLIM1 PEDS1-UBE2V1 CHTF8 CDC25B PPP2R5D SERPINB1 RASGRF2 PLCD1 CDO1 PHTF1 COG1 LTF CTSG CD69 UBE2V1 EZR BCAS3 CCDC71L ANKRD22 CPQ PPP4R2 C1orf226 AMPD2 COL1A1 THRAP3 ZNF684 UBQLNL IGF2BP3 N4BP2L2 PIK3AP1 HTATIP2 CDKN2C LCP1 MED14 SMARCA2 NMT1 HBS1L NRBP1 MX1 WNK1 PWP2 FNTA PIP4K2A LIPM RGS18 MAFG FZD8 ARHGAP11B CISH IFIT3 PRKCH TRIM69 TUBGCP3 SLC39A1 FANCA ARID4B ST6GAL1 PAK1 CKAP2L MATCAP1 KLHDC8B AMPH BCL6 DEPDC1 VIRMA WDR82 NCR3 KDM5B SPECC1L YWHAB EPRS1 PTDSS1 CASP8AP2 C14orf132 FANCL IFI44L DDX19B FUT4 KIAA1958 NAT10 AARS1 WSB1 ATP1A1 SF3B2 PCSK9 MDK PLSCR1 FFAR2 PDE4DIP NTNG2 GOT2 NOB1 UNC119B TROAP TMX1 HP TRIM14 TRIM32 OGFOD1 NOP56 AAR2 GCH1 CD74 PSMB9 TRIM6 NPTXR SDC1 TDRD1 UBQLN1 GRAMD1B SIRPB1 GBP6 UPP1 SERPING1 POC1B-GALNT4 PFKFB3 TMEM214 PTPN2 MIIP RFTN1 SOCS3 LHFPL2 RHAG GIMAP8 MT-ND4L TMEM131L TRIM28 DCAF7 ADGRE3 CXCL10 SMARCD1 EPHA4 XPO5 NONO SMAP1 CYTH3 SFRP2 HEPACAM2 TCN1 CD164 DAPP1 PBXIP1 PRKCQ HERC6 RUNDC3A LYSMD2 H1-6 TRIM22 DKC1 PDK2 KPTN ERCC5 KL IFITM3 CHGA MAB21L3 SNRNP200 MYRIP SCO2 NCAPG GYG1 TYMP TRIM52 XCR1 ZNF317 NELL2 CHRNB2 VCP ZCCHC2 MID2 NRN1 DYM HSD17B4 GEMIN4 SEC31A NUP205 TMEM38A PRPF19 SEC61A1 MIEF1 NXF3 MT2A ZNF230 FRMD3 TDRD7 TTC3 JAK1 CNIH4 PYURF LRIG1 PIP4K2B ANKRD27 S100A9 CTCF TNFRSF21 ITGA9 TMEM106B TIFAB VPS35L SLC71A2 WNK2 TOR1A BST2 POP1 NAV1 TP53 MTA2 LARS2 GALNT3 RNF4 RNF20 BLTP2 GID8 TMEM248 NCOA5 KCNJ2 ABHD16B BCL2L15 IL31RA CD2AP EIF2B5 IFIT2 GINS2 RRP1B NPDC1 NOLC1 ERG HTRA3 RBFOX2 NUP210L ACY1 CD48 DOCK7 CALHM6 EIF1AY CD1C LSM6 GATM BATF YPEL4 TIMM22 ADAMTS2 RILP SIGLEC7 NALF2 CDK17 TMCC2 SPOCK2 C2orf42 G0S2 DEFA3 JAK3 PABPC4 HEBP2 OLFM4 SERPINB10 ST6GALNAC3 IPO9 TRIM25 IL27 DCTN1 ASPRV1 CAT P3H2 PLD4 NUP133 AKR7A2 BTN2A2 CIMAP1B BORCS7 LPAR3 CCNA1 HPCAL4 CNOT1 PRPF8 DAB2 IGFBP3 LYPD2 RUFY4 SART3 AFF3 VEGFA USP18 PTBP1 IMPA1 PDGFD CYREN CD40LG NR1D1 NUP160 ETS1 HSPA6 NUP98 ETNK2 UNC5A CASP4 CD96 HBM PCLAF LRRCC1 CYRIA PDCD11 LGALS3BP ESCO2 VCL EIF4EBP2 LMBRD2 IL10 C1GALT1 ELANE BCL2L14 XRCC2 ZBP1 IFITM1 SLC2A5 SHLD3 NDRG2 ZFP64 COPG2 OTOF ACTB PABIR3 TREML2 KLC3 ENTPD1 RALBP1 BABAM2 PHEX LAMP3 ABHD14B SERINC2 TGFBRAP1 CKAP5 FAM241A LARS1 RETN CASP5 COLQ MYO1E E2F1 ESYT2 MYH10 TMEM178B DNAJB1 KDM1A CAMP PDIA4 IFIH1 MSRB3 DRC8 CAPN12 CDHR1 ZNF680 GLRX2 POLDIP3 SHISA5 ITGA7 KIF16B BEX1 DNAH17 KCNK5 H2AC13 CEP97 DHX57 PARP1 TMEM252 STARD3NL REC8 RPRD2 HMGB2 BBS9 PIK3R1 RORC CDKN1C TMEM123 IFI27 ABHD6 COL6A2 MPO SMARCC1 TMEM52B TOMM40L SRP68 NID1 SPOPL POGK B3GNT5 CEACAM1 FOXP1 CREG1 ADHFE1 BRCA2 DCAF1 C4BPB GPR84 NOMO1 CAPRIN1 HERC5 LIF ATP2C2 EFTUD2 GTSE1 IL1RN ESYT1 IMPDH2 RAP2C ANXA3 EXOC3L1 GPR27 UBE2S TCTN1 CCT7 BRI3BP CSNK2A1 DPP4 CTRL TARM1 SAP30L IFIT5 FAM168B PARP9 SYNE3 DEPDC1B ITGB4 CSDE1 TNFSF13B CTNND1 ZNF780B RNASE1 TMEM165 LCN2 CCL5 VPS35 ISG15 RBM4 FAM3D PDCD1LG2 RHOT1 SCARF1 ZNF621 POLR3B CCR1 GALNT4 TIFA AHNAK RIPOR3 SOCS1 SPTAN1 ARG1 CAPZB GYPA HSD17B1 HES4 CRYGS FHDC1 PRKACA EFNA5 OLR1 ACSL4 BAIAP3 GNB4 CD177 AGRN ENPP4 CCDC146 CALR ANKHD1 SGPL1 PAQR8 FKBP8 UBE2L6 YTHDF2 TENT5A TNFSF10 ACOD1 CLEC6A PCDH1 HMMR UGCG HESX1 PTPRS AHCYL2 RHBDF2 XRN2 KDM4C S100A6 PRTN3 CD58 H4C5 EIF2B4 ZBTB37 CDKN2D ACOT9 ATF3 USP7 CAMK2N1 SAP130 PRSS35 ABHD3 PSMD1 TCAIM RNF217 TGFBI GPR157 G3BP1 GSDMC ARK2N SEC23B MT-CO3 IRF7 SSTR3 SMCO4 HNRNPU XRN1 SUCNR1 HSPA1A SELENOT DGKK SAMD8 ANOS1 LIPA ORMDL3 NR3C2 POMP ELOA PITRM1 RNF31 ZNF107 TRIM56 DEFA4 PPP2R2B ZNF329 IDI1 EXOC4 TMEM200B CD247 ALDH18A1 EPSTI1 ARHGAP25 IRF9 NMI AFF1 RP1L1 SIN3A ARCN1 PIWIL4 NFATC3 GPR174 MT-ATP8 GSTO1 NOD2 EIF4G2 ATP5F1B SGCD CHIT1 MAGED1 IARS2 LBH SND1 UCP2 EXOC6 MAPKAPK5 VMO1 ARHGAP10 PITPNC1 PREP CITED4 DHX8 EIF2AK2 RAB13 HGSNAT TOMM34 TP53I3 INTS4 EIF3B H4C8 SLC9A9 AP2B1 C11orf71 RPA1 LMNB1 FOSB CACNA1A PPM1K CLEC10A MT-ATP6 SERPINE2 AP5B1 PNN ABHD18 CYFIP1 CKB ANLN SMTNL1 CHD4 IGFBP7 ARHGEF9 STK38 BCL11B APOL1 EXD2 GLG1 PAK6 DEPTOR SLC2A4 ALMS1 PGAM2 ZNF574 LTK MRPL14 ZNF496 KLHL25 OLAH C5orf58 PRICKLE2 FAT4 ANKRD36C RIF1 CLTC OMG RBM4B PTGFR CDC6 KCTD14 HOMER2 SLC37A3 CCDC18 PCYT1A SGK1 ITGA1 BAZ1A SMARCD3 SF3A1 CMPK2 MT-CO1 CD207 VPS9D1 LCORL SLC27A2 PHIP MUL1 INTS9 TTC39A TGFBR1 TMEM150B CYP2S1 TUBB4B SLC26A8 SHC2 TMEM170B TMX3 SPATS2L CTR9 GLRX DRAP1 GNB1 DCAF10 ATG4D CSF1R KLHDC8A ALDH1B1 NCAPD2 CPEB3 SUPT16H SPINT1 MAP3K4 PNPT1 HNRNPLL TMEM140 MAP2K6 ATXN7 CXCR3 ABHD2 TMEM44 RTP4 THAP2 ALDH6A1 SLFN12L WDFY1 ECI2 SUMO4 LPXN ARHGEF6 ODR4 RMI2 TBK1 TFCP2 IFI44 CD109 DHX58 TERF2 CCDC126 MXD3 NUCLEOLIN TXNRD3 NUP188 HADHA LMO2 ZBTB46 OASL EPOP MTHFD2 YARS1 H2AC7 WWTR1 TBL1X VAMP5 TTC33 CEACAM8 KPNA6 DLGAP5 RRM2 PRPF38B SH3KBP1 SIGLEC10 TMEM131 ZNF407 ZNF594 CEP135 SLC1A3 AURKB AP1G1 C9orf72 VPS11 FHL1 KLHDC7B ACLY TFEC IST1 CD274 RAVER2 ABCA1 IQGAP1 DHX9 DENND1B ASCL2 CMTR1 TCTN2 ANXA7 KIF18B PLSCR4 SKA3 CMTM1 CCL2 GBP3 CD101 UXS1 PGAP1 PARG TMEM268 CAP1 HDLBP PKMYT1 RPN1 MAP7 FAM131B REPS1 ISG20 ZNF608 IKZF1 HDAC1 CNTNAP2 SLC16A7 KIN ZNF443 TNFRSF8 ZNF81 ZFP14 PPP2R1A TMT1B NDRG3 H3C4 E2F2 TOR1B PID1 VPS33A COPA HSP90AB1 LY6E DYRK3 MSN PGS1 NT5C3A UNC93B1 HK3 NLRC5 KLF5 ANTXR2 KLHL22 SLFN12 PML TAP1 GPR160 ALDOC MOB3C PHF11 STAT2 EPB41L2 ZBED11 PDIA3 USP15 ZNF787 PARP10 MORC4 IMMT ATRN NAIP METAP1 CLEC5A EPB41 INTS14 MUC1 GOLGA1 KRT7 PNMA2 CYP2J2 CAMK1D NT5DC4 BPI UHRF1 GADD45A CLEC4D GLB1 UBR7 RAD23B CC2D2B XRCC6 CCDC80 STAT1 ELL2 RFC1 MYH9 ANKRD33B FAF2 PSME2 CAMSAP1 ODF2 LRFN4 PTP4A1 HM13 TNFSF15 EEFSEC METTL25B TLN1 WDR49 CPLX2 TAF15 ZMAT1 SLC25A37 MPZL1 SPATC1 ENO2 PRPF6 WASHC4 FBXO21 ADCY4 RUMY1 SLC49A3 ARL11 IDH3B LAS1L SCRN1 LILRA4 SCML1 SH3BP4 CXCL9 BAIAP2L1 HSPA4L AZI2 BATF2 UBA1 DOCK4 CHD8 FYN FEZ1 TALDO1 NUF2 SRPRA RBCK1 RNF213 HMCES GBP5 TXLNA GK DIAPH1 VRK2 METTL16 TUBB NIPSNAP3A LILRA5 CDCA3 EIF4A3 PI4K2B INHBA IFFO2 APLP2 OSM COL17A1 MT-ND5 HACD4 CEP152 SP100 SIGLEC1 PNMA3 DLST SMIM14 CALM1 RAB5IF DDHD1 TSHZ2 DDX60 PTPRN2 PRRT4 TSSK4 S1PR3 DOCK2 EFCAB14 ELMO1

Column: annrheumdis-2018-214379supp007.xlsx-Supplementary_table_7-Unnamed_5
Genes (50): CD300A TIMM10 RGS3 DAGLB MVP DNAJC4 DGKZ MX1 NT5C3A AGTRAP KIAA0319L CDK5RAP2 ARSA ALDOA CCDC9 LRCH4 IRF7 NADK RBCK1 UBE2D3 FLNA NTNG2 CFLAR RPS9 FGFR1OP2 PTK2B TRIB2 CNDP2 PRKCH FYB1 VCF1 DOCK8 CAMKK2 GNAS BCL6 MCTP2 CD63 CMC1 PEPD CAST PSAP FBXL5 PIK3AP1 MACROH2A1 UBA52 CARS2 PGS1 EPSTI1 TMUB2 LY6E

Column: annrheumdis-2018-214379supp012.docx-0-HGNCgene_symbol
Genes (9): PSMB1 PSMA4 POMP PSMB7 PSMB6 PSMA7 PSMC2 PSMA6 PSMA2
